Paper: PMC6355168
Source: Rummagene, which extracts columns of genes from supplementary tables. Genes are given as human symbols even where the study used another organism, and not in the table's order.

Column: OTT-12-849-180021-2.xlsx-TargetScan7-Target_gene
Caption: genes of miR-206 including MUC1, Cyclin D1, Cyclin D2, CDK9, and TIMP3 (Table 4; **Supplementary material 2**)
Genes (766): ABCA1, ABCB7, ABHD2, ABL2, ACAP2, ACER2, ACTB, ACVR2B, ADAM12, ADAR, ADGRA3, ADPGK, AGO1, AGO3, AIF1L, AKAP12, ALG11, ALX1, AMOT, AMOTL2, ANKRD10, ANKRD13C, ANKRD23, ANKRD29, ANKRD34B, ANP32B, ANP32E, ANXA2, ANXA4, AP1G1, AP1S1, AP3D1, ARAP1, ARCN1, ARF3, ARF4, ARFIP1, ARHGAP21, ARHGEF18, ARHGEF3, ARID2, ARIH1, ARL10, ARPC3, ASB15, ASH1L, ASH2L, ASPH, ASXL2, ATF2, ATG13, ATG14, ATG3, ATP6V0A1, ATXN1L, ATXN2, ATXN7L1, AVL9, AZIN1, BACH2, BCL11B, BCL7A, BCLAF3, BDNF, BET1, BICD1, BLCAP, BLTP3B, BMAL1, BMF, BMPR1B, BPNT1, BRI3BP, BRIX1, BSCL2, C2CD5, C2orf68, C2orf69, C6orf120, C9orf152, CA12, CA8, CAAP1, CALM1, CALM2, CAMK1D, CAND1, CAPN5, CAPRIN1, CASK, CASKIN2, CBX6, CBX8, CCDC149, CCNC, CCSAP, CD164, CD2AP, CDC42, CDC42SE1, CDK14, CDK4, CDK6, CDK8, CDK9, CDON, CELSR3, CENPP, CERS2, CERT1, CFDP1, CHST11, CHSY1, CITED2, CLCN3, CLOCK, CNKSR3, CNN3, CNNM2, CNOT1, COIL, COL19A1, COL25A1, COL4A3, CORO1C, CPA4, CPEB1, CPED1, CPLX2, CPSF7, CREB5, CREM, CSF1, CTBP2, CTNND2, CXCL11, CXCR4, CYB5B, DAAM1, DBNL, DBP, DCAF12L1, DCP2, DDX17, DDX3X, DDX3Y, DDX5, DGKG, DGKZ, DHX15, DICER1, DIP2A, DLG1, DLG2, DLG4, DMPK, DNAJC30, DNAJC5, DNAL1, DNMT3A, DONSON, DPM1, DSE, E2F5, EAF1, EBPL, ECM2, EDN1, EEIG1, EFNB2, EHMT2, EIF1AD, EIF1AX, EIF4E, EIF4E3, ELF1, ELMO1, ELOF1, ELOVL6, EML3, EML4, EMX2, ENTPD7, ENY2, EPB41L1, EPB41L2, EPB41L4B, EPC1, ERMP1, ETS1, EYA3, EYA4, FAM107B, FAM168A, FAM168B, FAM91A1, FANCD2, FBXL14, FBXL20, FBXO30, FBXO33, FBXW7, FGD4, FGF17, FLI1, FN1, FNBP1L, FNDC3A, FNDC3B, FOSB, FOXD3, FOXP1, FRS2, FUBP1, FUBP3, FZD4, G3BP1, G3BP2, G6PD, GABBR2, GADL1, GAK, GALNT4, GAN, GAREM1, GBA1, GBX2, GCFC2, GCH1, GCLC, GDAP1L1, GDF6, GIT1, GLCE, GLRA3, GLS, GLYR1, GMFB, GNAQ, GNE, GNPNAT1, GNPTAB, GOLPH3, GPD2, GPR137C, GPR158, GPR85, GPRIN3, GRK3, GTF2B, GUCY1A2, GXYLT1, H3-3B, H3-5, HACE1, HAND2, HCN1, HDAC4, HECW2, HELZ2, HEYL, HIC2, HIGD1A, HIPK2, HIVEP2, HIVEP3, HMGN1, HMGN3, HNF4A, HNRNPA1, HNRNPA3, HNRNPK, HNRNPU, HOXB4, HOXC11, HP1BP3, HS3ST3B1, HSPD1, HSPE1, HYCC1, IGF1, IGFBP5, IL1RAPL1, IL6ST, IPMK, IPO8, IRS4, ISY1-RAB43, ITGB1BP1, JARID2, JCAD, JOSD1, JUND, KALRN, KANK4, KAT6A, KCND3, KCNJ15, KCTD10, KCTD13, KDELR2, KDM2B, KDM5C, KDSR, KHSRP, KIAA0040, KIF2A, KIRREL1, KLF4, KLHL15, KMT2E, KNOP1, KRAS, KTN1, LARP4, LASP1, LCOR, LEF1, LETM1, LIN7C, LMBR1, LRCH1, LRRC57, LRRC59, LRRC8A, MAB21L1, MAGI2, MAML2, MAN1C1, MAP1A, MAP3K1, MAP4K2, MAP4K3, MAPK1, MAPK3, MAPKBP1, MARCKS, MATR3, MBLAC2, MBTD1, MCTP1, MECOM, MED1, MED14, MEIS1, MEOX2, MET, METTL23, METTL27, MGAT5, MICOS10, MIER1, MIMS2, MINDY2, MIPOL1, MMD, MMD2, MNT, MOB1A, MOB3C, MOG, MON2, MPP7, MPZ, MPZL1, MR1, MRTFB, MSANTD2, MTMR12, MTSS1, MTX1, MXD4, MYEF2, MYLK, MYO18A, MYO1E, MYO9A, MYOCD, NAALADL1, NAALADL2, NAB1, NADK, NALF1, NAMPT, NANP, NAP1L5, NBEA, NCBP1, NCK2, NCOA1, NCOA3, NDRG3, NECAB1, NECTIN3, NET1, NETO1, NEXMIF, NFAT5, NFATC2, NFATC3, NINJ1, NKAPD1, NME1-NME2, NME2, NMT2, NOL4L, NOTCH3, NPAS3, NR1H3, NR4A2, NR4A3, NRCAM, NRP1, NRP2, NSD1, NSD3, NT5C2, NUCKS1, NUCLEOLIN, NUDT21, NUP50, NXT2, ORAI3, OSBP, OSBPL7, OSBPL8, OSTF1, OTUD5, OTX2, PAFAH1B1, PAK3, PANK3, PARVA, PAX3, PAX5, PAX6, PAX7, PCDH17, PDCD10, PDE12, PDE7A, PDGFA, PDIK1L, PDRG1, PEA15, PEAK1, PEX2, PEX26, PFKFB2, PFN2, PGAM1, PGR, PHC2, PHF6, PHKG2, PHLPP2, PICALM, PIGF, PIK3C2A, PIP4K2B, PIP4P1, PIRT, PLAG1, PLEKHA1, PLEKHM1, PLEKHO2, PLPPR4, PLXNA4, PNP, POC1B-GALNT4, POGK, POLR3G, POTEF, POTEG, POTEI, POTEM, PPIB, PPM1H, PPM1L, PPP1R3B, PPP4R2, PPP4R3B, PPTC7, PREX1, PRKACB, PSEN1, PTAR1, PTBP1, PTGR3, PTMA, PTPN1, PTPN2, PTPRD, PTPRG, PTPRS, PURB, PWWP3B, PYGO2, QKI, QTMAN, RAB11FIP1, RAB43, RABEPK, RABGAP1L, RACK1, RAD54L2, RAE1, RALGAPA1, RAP1A, RARB, RASA1, RBM26, RBMXL1, RCAN2, RCAN3, RELCH, RETREG2, RFFL, RFLNB, RFX3, RGP1, RICTOR, RIMOC1, RIMS4, RIT2, RNF111, RNF14, RNF141, RNF145, RNF150, RNF157, RNF213, RNF38, RNF40, RNF44, RNGTT, ROR1, RORA, RRAGC, RRAGD, RRBP1, RSBN1, RSBN1L, RSPO3, RTN3, RUNX1, RYBP, SACK1A, SAFB2, SAMD8, SCD, SEC22C, SEC23B, SEC62, SEC63, SELENOT, SEMA5A, SEMA6D, SERP1, SFPQ, SFRP1, SGIP1, SH3BGRL, SH3BGRL3, SH3GL1, SH3PXD2B, SKIC8, SKIDA1, SLC10A7, SLC15A2, SLC16A3, SLC23A2, SLC24A4, SLC25A19, SLC25A22, SLC25A25, SLC25A30, SLC25A36, SLC29A3, SLC2A13, SLC30A1, SLC31A1, SLC35A3, SLC35B3, SLC35B4, SLC35F1, SLC37A3, SLC38A2, SLC39A10, SLC44A1, SLC44A2, SLC45A4, SLC5A3, SLC67A2, SLC6A13, SLC6A20, SLC71A1, SLC7A11, SLC7A2, SLC8A1, SLC8A2, SMAD2, SMAP1, SMARCB1, SMARCC1, SMG1, SMG7, SMIM14, SMIM2, SMYD4, SNAI2, SNX2, SOX5, SOX6, SP1, SP2, SPATS2L, SPEG, SPTLC3, SRGAP2, SRI, SRPK2, SRSF1, SRSF3, SRSF9, SRXN1, STAG2, STARD7, STC2, STK35, STK39, STUM, STX12, STX6, SULF1, SUZ12, SYN3, SYNCRIP, SYT1, TACR1, TAGLN2, TAL1, TAOK3, TBC1D15, TBC1D5, TBX18, TCF7L2, TDP1, TECPR2, TENT5C, TERF2, TEX2, TEX30, TFE3, TGFBR3, TGIF1, TGIF2, THAP12, THRB, TIGD6, TKT, TLK2, TMCC1, TMEM120B, TMEM135, TMEM200C, TMEM243, TMEM259, TMEM68, TMEM72, TMEM98, TMSB4X, TMT1A, TMX1, TNKS2, TNPO1, TNPO2, TOMM70, TPK1, TPM3, TPPP, TRA2B, TRANK1, TRAPPC14, TRIM2, TRIM27, TRIP11, TRPS1, TSPAN4, TSPAN9, TSPYL4, TTC3, TTC7B, TTPAL, TWF1, TXLNG, UBE2H, UBE2QL1, UBN2, UBQLN1, UBR5, UHMK1, UNC119B, UNC50, USP33, UST, UTRN, VAMP2, VAMP4, VAPA, VAT1, VEGFA, VEZF1, VGLL4, VKORC1L1, VPS45, VPS53, WASF2, WASL, WBP1L, WBP2, WDR1, WDR12, WDR6, WIPF2, WNK3, WNT3, WT1, XPO6, YES1, YPEL2, YRDC, YWHAQ, YWHAZ, ZBTB21, ZBTB4, ZBTB6, ZBTB7A, ZBTB8A, ZC3H7B, ZC3HAV1, ZDHHC14, ZFHX3, ZFHX4, ZFP36L1, ZFP36L2, ZFP91, ZIC4, ZMAT3, ZMYND11, ZMYND8, ZNF146, ZNF148, ZNF217, ZNF24, ZNF26, ZNF280C, ZNF281, ZNF516, ZNF580, ZNF597, ZNF639, ZNF652, ZNF800, ZNF827, ZZZ3
